Paper: PMC10957090
Gene lists read by software from the paper's tables and supplementary files (Rummagene). Names were converted to human gene symbols, whatever the organism studied; row order is not kept.

Column: ppat.1012063.s003.xlsx-sTable_3-Cohort_1_Top_500_significant_differentially_methylated_CpG_positions_between_HIV-positive_and_HIV-negative_CD4_T_cells_from_the_Veteran_Aging_Cohort_Study
Genes (179): ADCY6, AFG2A, AGBL3, AKR1C3, ARHGEF15, ARID3A, ARRDC2, BAHCC1, BCAT1, BCL9, BST2, C16orf78, C20orf202, C3AR1, C3orf22, CAPN11, CCL16, CD22, CD248, CD4, CD80, CEMIP, CERS6, CHD7, CNN3, COL14A1, COL1A1, CORO7, CRABP1, CRYGA, CRYGB, CTCFL, CTDSP2, DCDC2, DDAH2, DDIT4, DENND2D, DHDH, DHX37, DIP2C, DLG5, DOCK5, E2F7, EEIG1, EPHA4, FAM209B, FAM20C, FAM78B, FBXO10, FCRL3, FGD5, FLOT1, FOXQ1, G0S2, GABRG3, GARIN5B, GJA4, GJD2, GNG7, GRK5, GTSF1, GZF1, HADH, HDAC4, HDDC2, HOXD10, HSD17B8, HYLS1, IGFL4, IGSF21, IL23R, INPP5A, ISG20, ITGA5, ITGB3BP, ITPR3, ITPRIP, KCNK9, KCNN4, KIF26A, KIF3B, KIF5C, KLF13, KLF7, KLHL22, KLHL25, KRT82, LHFPL2, LPCAT1, LVRN, MAN1A1, MDGA1, MED29, MFHAS1, MMRN1, MT1B, MYH3, MYO15B, MYT1L, N4BP3, NCAPG2, NGB, NKG7, NLRC5, NOTCH4, NPTX2, NXPH1, OPCML, OTX1, PATJ, PCDHB5, PDLIM1, PEAR1, PEX14, PIK3AP1, PKNOX2, PLLP, PLXND1, PPM1L, PPTC7, PRSS41, RAB40B, RABGAP1L, RARG, RASGEF1A, RUNX3, SDK2, SELENOM, SEMA3G, SEMA5B, SH2B3, SH3BP4, SHANK1, SHANK2, SHC2, SHISA9, SIGLEC1, SLC10A4, SLC17A9, SLC1A2, SLC6A2, SMIM3, SNX8, SPEF2, SPNS2, SRPK1, STAC2, STPG1, SUSD1, SUSD4, TBCD, TG, THPO, TIGIT, TMEM132D, TMEM150C, TMEM217, TNF, TNXB, TRAK1, TRIM71, TRIO, TUBB, UBR2, USB1, UVSSA, VAV3, VOPP1, WNT9A, WWTR1, XPO6, XYLT1, YY1, ZBTB7B, ZC3H3, ZNF446, ZNF549, ZNF609, ZNF76

Column: ppat.1012063.s004.xlsx-sTable_4-Unnamed_3
Genes (45): ASCC3, ATAD2B, ATF1, ATF7IP2, CCDC91, CDC73, CDH19, CPEB4, CSN2, DCUN1D5, DEFB113, DHX15, DTWD2, EEA1, EMC2, ENPP4, ERO1A, EXOC5, FAF1, HIBADH, LRRK2, MSANTD2, MYEF2, NEK7, NFXL1, OR6C75, PCDH15, PHF3, PHF5A, PPIP5K2, RAD51AP2, RIMS2, SLC16A7, SLC4A7, SORL1, THAP12, UGT2A1, VRK1, WDR82, ZC3H13, ZDHHC21, ZNF326, ZNF714, ZNF76, ZNF90

Column: ppat.1012063.s006.xlsx-sTable_6-Unnamed_3
Genes (122): ADCY6, ADGRG7, AFG2A, ALDH1B1, ALOX12, ALX4, ANKH, ANKRD33B, ARHGAP10, ARID3A, ATF6, BAIAP2L1, BATF3, BCAT1, BHLHE23, C1orf21, CALHM1, CALML5, CCDC174, CCDC88C, CCL16, CCSER1, CHD9, CLIC1, COL20A1, COPS9, CRYL1, CSRNP1, CTR9, CYB5B, DCHS1, DHDH, DLG5, DOCK5, DOP1B, DUSP16, DUSP5, E2F7, ELL3, EPHA4, ERN2, ETS1, FCRL3, FGF12, FLOT2, FOSL2, FOXF1, FRRS1, FRY, GARRE1, GGACT, GJA4, GJA8, GNA13, GNG2, GRHL2, H6PD, INPP5A, ISG20, KCNAB3, KCNK12, KRT84, LGTN, LPCAT1, LRPAP1, LTBP2, MAS1L, MAST3, MDN1, MLLT1, MMP15, MPI, MRPS28, MYT1L, NOTCH1, NRBP2, NSMCE1, OR10A6, PEAR1, PGLYRP2, PGLYRP4, PI4K2B, PPTC7, PRR12, PRRT1, PSG2, PTPRE, RAP2A, RB1, RORA, SELPLG, SGPP2, SH3BP4, SHANK2, SIK3, SLC12A8, SLC15A4, SLC7A4, SNX29, SORL1, SPATA25, SPRED2, SPRYD4, STK32C, TBC1D22A, TBC1D23, TBCD, TENM2, TENT5C, TNK1, TOPBP1, TRIM26, TTC7A, TTLL7, UGCG, WNT9A, WWOX, ZBTB7B, ZNF516, ZNF76, ZNF783, ZSCAN9

Column: ppat.1012063.s008.xlsx-sTable_8-Unnamed_3
Genes (180): ADARB2, AFG2A, AKR1C3, ANKFY1, ARID3A, ARRDC2, ARVCF, BAG3, BAHCC1, BCAT1, BCL2L2, BCL9, BOK, CAPN11, CBFA2T3, CCL16, CCN5, CD22, CD4, CDH4, CEMIP, CERS6, CHD7, CLPB, CNN3, CNR2, COL14A1, COL1A1, CORO7, CRABP1, CRYGB, CTCFL, CTDSP2, DDAH2, DDIT4, DHX37, DLG5, DOCK5, EEIG1, ELMO1, ENTREP2, EPHA4, ETS1, FAM78B, FAM89A, FANCE, FASLG, GABRG3, GAK, GALNS, GJA4, GNG7, GOLGA6D, GRAP2, GRM4, GTSF1, HEATR5A, HECW1, HES1, HLA-B, HLA-DOA, HOXD10, HSD17B8, INPP5A, ISM1, ITGA5, KCNE3, KCNK9, KCNN4, KIF3B, KIF5C, KLF13, KLF15, KLF7, KLHL22, KLHL26, LAMB1, LHFPL2, LPCAT1, LVRN, LY6D, LYZL6, MAML3, MAN1A1, MED29, METTL22, MFHAS1, MKLN1, MMP14, MSC, MT1B, MYNN, MYO15B, MYT1L, NKG7, NLGN2, NLRC5, NOTCH4, NPTX2, NSMCE1, OR5A2, OTULIN, OTX1, PACSIN1, PATJ, PAX5, PDLIM1, PEAK1, PEAR1, PEX14, PIK3AP1, PLEKHA6, PLLP, PLXND1, POMT2, PPM1L, PPTC7, PRDM11, PTMS, PXDNL, R3HDM2, RABGAP1L, RARG, RASIP1, RBFOX3, RGS7BP, RUNX3, SDK2, SELENOM, SEMA3G, SEMA5B, SH2B2, SH2B3, SHANK2, SHC4, SLC17A9, SLC1A2, SLC40A1, SLC44A2, SMIM3, SOD1, SOX12, SPATA25, SPEF2, SPNS2, SPTBN2, SRPK1, ST8SIA1, SUFU, SUSD1, SUSD4, SYT13, TAP1, TBCD, TG, TGFBR3, TMEM132D, TMEM150C, TMEM217, TNF, TNFRSF4, TOLLIP, TRAT1, TRIM2, TRIM29, TRIM71, TRIO, TUBB, USB1, VAV3, VOPP1, XPO6, XYLT1, YY1, ZC3H3, ZGRF1, ZNF549, ZNF609, ZNF76, ZNF787

Column: ppat.1012063.s009.xlsx-sTable_9-Unnamed_3
Genes (9): CD80, DUSP16, GADD45G, GLB1L2, NLRC5, PEAK1, RAC2, TXNIP, VMP1

Column: ppat.1012063.s012.xlsx-sTable_12-Unnamed_3
Genes (6): ANGPT1, CD80, FBXO32, LRRK1, MYL3, RTKN2

Column: ppat.1012063.s013.xlsx-sTable_13-Unnamed_3
Genes (10): ALPL, CD80, CDH4, FBXO32, HHEX, IFITM1, PEAK1, RTKN2, STAMBPL1, VMP1

Column: ppat.1012063.s015.xlsx-sTable_15-Unnamed_3
Genes (45): AKAP6, BRINP3, CAPN11, CD80, CDC42EP3, CDH4, CKB, CLPTM1L, COL9A2, CPNE9, DCUN1D1, FAM78B, FAT4, FBXO32, GC, GPR176, HOXA3, HS3ST1, IREB2, ITGA8, LRAT, LRRK1, MBL2, MCOLN1, MYL3, NEURL3, NLRC5, OR5H1, PBX2, PEAK1, PHETA1, PLA2G4A, PLEKHG7, PPARGC1B, PTPRE, RTKN2, TAS2R38, TMCC2, TRARG1, TRIP13, TTLL5, TXNIP, UPP2, ZNF358, ZNF395

Column: ppat.1012063.s025.xlsx-sTable_25-Epigenome-wide_meta-analysis_of_CD4_T_cell_DNA_methylation_in_three_combined_cohorts_for_HIV_infection_top_500
Genes (171): ACOXL, ADCY6, ADGRL2, AFG3L2, AGO4, AIM2, AKR1C3, ANKRD11, ANP32A, ARHGAP18, ARHGEF16, ARID3A, ARRDC2, ATP10A, BCL2L2, BCL3, BCL9, C17orf75, C19orf38, C3AR1, C3orf22, CAPN11, CCL16, CD80, CHST11, CLNK, COL14A1, COL1A1, CORO7, CRTAM, CRYBB1, CRYGA, CTDSP2, DAB2IP, DARS1, DDAH2, DDIT4, DLG5, DMRTB1, E2F7, FAM209B, FAM78B, FBXO32, FCSK, FDX1, FGF18, FMN1, GADD45G, GBP6, GJA4, GRAP2, GREB1, GTF2H4, HABP2, HDAC4, HEATR5A, HECA, HIF3A, HLA-B, HLA-E, IFITM1, IL18RAP, INPP5B, INTS1, IRF1, ITGA5, ITPRIP, KCNAB3, KCNE3, KCNN4, KIF26A, KLF13, KLF7, KRT14, LDB1, LDLRAD1, LHFPL2, LMO2, LOXHD1, LPCAT1, LRP5, LTC4S, LVRN, LYRM7, MAML3, MAN1A1, MATK, MDGA1, MED29, MEGF6, MMRN1, MTSS1, MVB12B, MYO15B, NAGLU, NCAPG2, NFE2L3, NKG7, NKX2-3, NLRC5, NOTCH2, NRROS, ORMDL3, PARG, PCDH17, PDLIM1, PEAK1, PEAR1, PEX14, PKNOX2, PLEKHF1, PLXND1, PPP6R2, PPTC7, RAD52, RARG, RARRES2, REM2, RUNX3, S100A9, S1PR1, SAMD14, SELENOM, SEMA3G, SEMA5B, SERPINH1, SFTPD, SH2B2, SH3BP4, SHANK2, SLC17A9, SLC22A8, SLC4A11, SMIM3, SPEF2, SPNS2, SPTB, STAMBPL1, STAT4, SUSD4, SYT13, TAP1, TBC1D22A, THOP1, THPO, TIGIT, TMEM150C, TMEM156, TMEM65, TNF, TNFRSF13B, TNFSF10, TNXB, TRIM15, TRIM50, TRIO, TRPA1, TRPM2, UBE4A, USB1, UST, VAV3, VMP1, WDR37, WNT9A, XPO6, XYLT1, YY1, ZBTB7B, ZFC3H1, ZNF549

Column: ppat.1012063.s028.xlsx-sTable_28-Epigenome-wide_meta-analysis_of_NK_cell_DNA_methylation_three_combined_cohorts_for_HIV_infection
Genes (149): ABHD8, ACAP3, ACOXL, ADRA1D, AIMP2, ALOX12, ANKH, APOBEC3D, ARHGEF16, ARID3A, ARL3, ARSG, ASPHD2, BATF3, BCAT1, BCL2L2, BIK, C12orf57, C1orf216, CARMIL1, CCDC174, CCDC47, CD80, CDK14, CHN2, CHST15, COL23A1, CPLX1, CPNE5, CRAMP1, CRH, CRLF3, CRYL1, CSRNP1, CUBN, CUEDC1, CX3CL1, CYTIP, DAPP1, DCAF5, DHX37, DIP2C, DPF2, DRC9, DUSP16, DUSP5, E2F7, ELMO1, EMP3, F2R, FAM107B, FAM53B, FASLG, FGD2, GARRE1, GNA13, GNG2, GPR55, GPR68, GRAP2, GTF2E1, H6PD, HAVCR2, HDAC4, HEATR5A, HGSNAT, HSD17B8, IL12RB2, KCNAB3, KICS2, KIF21B, KIF3C, KRT7, KRT84, KSR1, LGTN, LPCAT1, LRG1, LYPD3, MAML2, MAML3, MAN1C1, MB21D2, MBOAT1, MED29, MEF2D, MKRN1, MMP15, MSH4, MUC5B, MYCBPAP, MYL12A, NAMPT, NEGR1, NEURL3, NOP14, NSMCE1, PGLYRP4, POLR2E, PPTC7, PRR12, PTPRE, PYY, RAB4A, RABGAP1L, RAD52, RAMP1, RAP2A, RCSD1, RFTN1, RILPL1, RIMS2, RORA, RYBP, SBF1, SELPLG, SH3BP5, SHANK2, SLC15A4, SLC17A9, SLC6A12, SMURF2, SNCAIP, SPATA25, SPRN, STAT4, STIM1, SULT4A1, SUSD4, TAB2, TIAM1, TMEM156, TNFRSF1B, TNFRSF4, TRA2B, TRANK1, TRPM2, TSPAN33, TTC7A, TTC7B, TXLNB, UNKL, VMP1, VPREB1, WNT9A, XPO6, ZNF212, ZNF783, ZNF827

Column: ppat.1012063.s029.xlsx-sTable_29-Epigenome-wide_meta-analysis_of_monocyte_DNA_methylation_in_three_combined_cohorts_for_HIV_infection
Genes (103): ADAMTS3, ADARB2, ARID3A, ARL3, ATRNL1, BCL2L2, C19orf38, C20orf202, CCDC40, CCL24, CD80, CDH13, CPA2, DDAH2, DDIT4, EOMES, ERC2, ETV6, FAAP20, FAM209B, FASLG, FEZF2, FGF18, FLII, FLOT1, GABBR2, GIMAP8, GJA4, GNA15, GNG12, GNG7, GRAP2, GRHL2, HECW1, HID1, HOXB3, IGFBPL1, IL7, INTS1, ITPR3, KCNJ12, KLHDC7B, KLHL29, KRTAP17-1, LDB1, LMO2, LRRK1, LYZL4, MAB21L4, MDN1, MGAT3, MPPE1, MRS2, MT1B, NDUFAB1, NIPAL2, NKX2-3, NMNAT3, NOTCH4, NRROS, OPN5, OR14J1, PACSIN1, PADI4, PCDH17, PDCD1LG2, PEAK1, PGLYRP4, PHRF1, PIEZO1, PIK3CD, PRR12, RABGAP1L, RAD52, RAVER1, RGS7, RHBDF1, ROPN1L, SCN9A, SELENOM, SHANK2, SHH, SLC17A9, SNTG2, SPIB, SRRM3, TAF10, TAS2R40, TBC1D21, TBCD, TG, TMC2, TMEM150C, TNF, TRHR, TRIM15, UBD, UBE4A, UNKL, WNT4, XPO6, XRCC1, ZC3H3
